Paper: PMC4468903
Source: Rummagene, which extracts columns of genes from supplementary tables. Genes are given as human symbols even where the study used another organism, and not in the table's order.

Column: ncomms8330-s1.pdf-4-Unnamed_0
Caption: Supplementary InformationSupplementary Figures 1-6, Supplementary Tables 1-7 and Supplementary References
Genes (25): SMAD2, SREK1, RPL37, ZFR, KIF2A, ARK2N, ATP5F1A, GOLPH3, KGD4, DCAF12, VCP, ZBTB35, MIER3, CTIF, NIPBL, SMAD7, FAM219A, SUB1, UBAP1, TNPO1, MAP1B, UBAP2, ZSWIM6, SNX18, PRKAA1

Column: ncomms8330-s1.pdf-5-RFX3
Caption: Supplementary InformationSupplementary Figures 1-6, Supplementary Tables 1-7 and Supplementary References
Genes (13): FEM1C, ARRDC3, NFIL3, KCMF1, RNF38, CKMT2, ZFAND5, HNRNPK, CHD1, ZNF462, CDC37L1, RASA1, GNAQ
